Paper: PMC13613100
Gene lists read by software from the paper's tables and supplementary files (Rummagene). Names were converted to human gene symbols, whatever the organism studied; row order is not kept.

Column: v1.xml-TABLE_1-Main_contributor
Genes (20): ACTN4, ANLN, AVIL, CAPZA1, CKAP2L, CKAP5, DBN1, DLGAP5, ENAH, FGD4, KRT19, KRT6A, KRT80, MAP1LC3A, MAP9, MAST3, MTUS1, NUSAP1, PRC1, TAGLN

Column: v1.xml-TABLE_2-Main_contributor
Genes (19): ARHGAP10, ARHGAP29, ARHGEF7, ATAT1, CAP1, FLNA, IFFO1, KRT17, KRT8, LIMA1, LSP1, MAP4, NEK2, SCIN, STMN1, STMN2, TAGLN, TPM2, TWF2

Column: v1.xml-TABLE_3-Main_contributor
Genes (12): ADD3, CD2AP, CKAP4, CLDN6, KRT8, MAP1LC3A, MAP7, MAP9, MASTL, NUSAP1, STMN1, TWF1
